Paper: PMC12655547
Gene lists read by software from the paper's tables and supplementary files (Rummagene). Names were converted to human gene symbols, whatever the organism studied; row order is not kept.

Column: pharmaceuticals-18-01720.nxml-Table_4-CommonName
Genes (26): ABCB1, ADCY1, ADRA1A, ADRA1D, ADRA2A, ADRA2B, ADRA2C, CYP19A1, CYP2D6, DRD1, DRD2, DRD3, HTR1B, HTR2A, HTR2B, HTR2C, HTR6, OPRK1, PPM1A, PPM1B, PPP1CC, PRKCA, PRKCD, PTPN1, SLC2A1, TRPV4
